Paper: PMC12137317
Source: Rummagene, which extracts columns of genes from supplementary tables. Genes are given as human symbols even where the study used another organism, and not in the table's order.

Column: Table1.docx-1-RT-qPCR_primers
Genes (5): MMP9 MMP2 HMGA2 MMP1 GAPDH
